Paper: PMC11803235
Gene lists read by software from the paper's tables and supplementary files (Rummagene). Names were converted to human gene symbols, whatever the organism studied; row order is not kept.

Column: mmc4.xlsx-Sheet1-Gene
Genes (44): ANGPT1 ANGPT2 ANGPTL4 CCL11 CCL2 CDH5 CXCL10 CXCL9 EFNA1 EFNB2 EGF ENG EPHB4 ERBB2 F3 FGF2 FGFR3 FN1 HGF ID1 ITGAV LEP MMP14 MMP2 NOTCH4 NRP1 NRP2 PDGFA PF4 PGF PLAU PLG PROK2 SERPINF1 SPHK1 TGFA TGFB1 TGFB2 TGFBR1 TIE1 TIMP2 TNF TYMP VEGFC
